Gene lists read by software from the paper's tables and supplementary files (Rummagene). Names were converted to human gene symbols, whatever the organism studied; row order is not kept.

Genes (6): STEAP2, PSCA, FOLH1, STEAP1, CD276, KLK2
Column: biomedicines-13-02545.nxml-Table_1-Target_Antigen

Paper: PMC12561977
